Paper: PMC8773927
Source: Rummagene, which extracts columns of genes from supplementary tables. Genes are given as human symbols even where the study used another organism, and not in the table's order.

Column: cancers-14-00445.nxml--Cytokine
Caption: phase of thermal ablation, we compared plasma cytokine levels between pre- and post-treatment phases (**Table 2**)  Baseline cytokine and post-treatment cytokine status of MRgFUS thermal ablation for bone metastasisIL-6ExotaxinIL-13IP-10IL-1bIL-1raIL-2IL-4IL-5IL-7IL-8IL-9IL-10IL-12IL-17FGFG-CSFINF-gammaMCP-1MIP-1aMIP-1bPDGFRANTESTNF-αVEGF
Genes (14): CCL2 CCL5 CXCL10 IL10 IL13 IL17A IL1RN IL2 IL4 IL5 IL6 IL7 IL9 VEGFA
